Source: Rummagene, which extracts columns of genes from supplementary tables. Genes are given as human symbols even where the study used another organism, and not in the table's order.

Genes (1930): PODN, TMEM229B, MAP3K5, WDSUB1, NDRG2, ZBTB18, ABCB1, DCAF4, GPD1L, FBXO30, TLR6, PRKAG2, KBTBD11, RYR2, KCND2, EMID1, FBXO25, TAL2, RCAN1, EEPD1, MYO1C, IL27RA, ZNF841, GRIA2, SLC35A5, ARRDC4, PARP8, CAMKK2, SNTG1, SNX32, ATAT1, CREBRF, SPIRE1, ITGB2, ZNF578, MYLIP, CARD6, ZBTB47, CASKIN1, CCDC159, TCP11L1, MYO1F, HIP1R, CRYBB1, SEMA4G, BOK, LMTK2, CLIC2, PXDC1, FAXC, GFY, SAMD8, STX7, SPP1, GRIN1, RNF207, SEMA6C, TNC, GNG8, FTH1, SPI1, SLC25A18, CNKSR1, PCDHGC3, PCDHA10, TRIM2, CLIP2, AMN1, GPR17, CSMD1, NCOA7, BACC1, NOL4, PRSS12, NCS1, HMGCLL1, GRIN2B, CCDC71L, SLC41A2, OLR1, MYT1L, ZNF804B, VMO1, ANKRD36C, PENK, MYBPC1, GLRB, MAST2, GRID2, RUNX1T1, A2ML1, SLC25A30, APC, NPY, FBXO28, PTPN5, PRKG2, ZNF774, ZNF468, HS3ST4, UBASH3B, CCER2, AIF1, ASXL3, PCDHB10, CRH, IL7R, OTOR, P2RY14, ICA1L, TEX2, CNTN3, TMEM130, FAR2, NEUROD6, NECAP1, IL12A, SLC9B1, ZNF285, GNG2, TREM2, ANKRD33B, DAPK2, GPR137C, IGSF6, CAMTA2, SCN4B, SH3BP2, LYPD5, TRIM36, PDZD2, SERPINA1, FRY, BAALC, RFLNB, REEP1, HTR2B, CYP2E1, GPM6A, RWDD2A, ZNF25, CXCL16, KLF8, PIK3C2G, CPEB2, FAM13B, PCDHA3, PTPRD, C3AR1, TRIQK, NIPSNAP3B, SLC60A1, MYOM2, TFPI, NR4A3, SMPD3, NCAN, MTMR12, SUSD1, KIFC2, ACTL6B, ALS2CL, CEBPB, RPL38, CD300A, KLHL1, ADPRM, TCAF2, PREPL, FAM228B, TMEM71, MDGA2, ZNF365, CYP4X1, TMEM119, KCNK2, SPRR2D, SSX2IP, RPL24, RNF125, LPL, ZNF627, FGD2, FKBP1C, GABBR2, PRKAR2B, GPD1, MAPRE2, PCDHA1, RUNDC3B, NFIX, SYN1, KCNQ5, PTPN4, CSDC2, TNFRSF9, HRH1, MT1M, STMN2, PRKACB, CDC42EP3, LCP2, ATP1B2, RASGRP2, MTMR7, ARL8A, IRF5, THBS1, DGKE, ATP9A, PCDHGC4, ITGAX, BRINP1, TRIM58, BICRAL, SYT16, CTNND2, SLC40A1, PCDHGB3, SCRT2, PIK3R5, DUSP19, ADGRG6, OSTF1, PFDN5, LYRM1, LMBRD2, UCHL1, PHACTR1, CYBB, SOWAHA, NUPR1, CPT1A, PRRG4, GSTM3, NFASC, ZEB2, KREMEN1, WNT2, RAB2B, ITFG1, RABEPK, DHRS12, NDRG1, BEAN1, NR2C2AP, FZD4, KLHL32, LYSMD2, P2RY12, JMJD1C, NMT2, ZNF780A, SMIM14, APOL6, PIANP, HR, DTX1, RUFY3, CAMSAP3, STOML1, CACNB3, CD37, NTSR1, SHTN1, PPP2R2C, EDARADD, S100A1, NCK2, MAST1, IFI44, SCN2A, MT-ND1, ZNF283, TCEAL2, TIAM2, HSPA12A, JUP, TRPC7, CAMKK1, LUZP2, ZXDA, LILRB4, ZCCHC14, GPR37, SHISA4, CLCF1, CHRDL1, BEGAIN, BCAN, RNF19A, LRRTM2, FAM163B, ZNF704, THRA, LRRC39, UPP2, CARD11, FCGR3A, AKAP11, RALGPS1, RRM2B, NELL2, KIAA0319, AQP11, FGG, TBC1D10A, MMP11, CACNA2D1, SSTR2, LAIR1, ARMCX5-GPRASP2, ZCWPW1, GUCY1A2, MAP1LC3A, MTMR9, SIRT2, SFXN3, RAP1GAP2, EVI2B, B2M, CKMT1A, HACD2, NETO1, TRIM22, PROKR2, CORO1C, ZNF556, GRIA3, SYT1, FUT7, CTXND1, ZFP37, KIF3B, BIN2, C4orf33, PPP1R14C, CLASP2, SYNGR3, TGFB1I1, CADM3, GABRB2, TSPAN1, SECISBP2L, PCDHA11, PRDM8, SERHL2, INHBA, THRB, CLEC4G, FBLIM1, OSTN, RTN4, PLCXD3, CAMK2G, MFAP3, SGCB, SLC35E2B, PCDHA9, VWA2, EIF4A2, PGBD4, ADAM22, ZNF793, ADRA2A, C4orf50, ST6GAL1, BHLHE22, DIO2, TMEM63A, DPP6, CPM, NETO2, FGA, NEFM, MGLL, ADTRP, ARHGAP20, SPRY2, SLCO1A2, ANKRD52, NHSL1, SSBP2, CCDC90B, SYT4, INPP1, PCDHB5, AFAP1, NRG1, TMIGD3, SPRED3, RHOV, TMEM151B, LRRC8B, PLAAT4, TCEAL1, SETD7, INSM1, RBM11, FBXO6, NRG2, KIF21B, FMNL2, ARHGEF3, SATB2, CKMT1B, SLC11A1, HGF, GJB6, SYK, CPNE8, CDKN2D, NAP1L2, KPNA5, DMRTB1, SLC2A6, PLXNA2, EFEMP2, NRG3, RNF144A, ARFGEF3, PLEKHA2, ABCC12, ELOVL2, RGN, EPHA3, RNF150, IFIT2, RPS18, MMD2, PRKAB2, CFHR1, ARC, ENTREP2, RNF180, GPR12, G0S2, DLGAP1, CAMSAP2, N4BP3, CACNB4, CACNA1C, SPMIP8, CRHBP, EPHX4, DCLK3, SLITRK4, TMEM59L, PLCL1, FAM135B, JAKMIP1, GDAP1L1, GRIN2A, NOS1AP, ZBTB4, HCFC1R1, ADD2, FHIP2A, CCDC92B, FRMD3, TRIM23, SULT4A1, CDC42BPA, C1QB, TUBA1A, NFAM1, TLR10, CALM1, HCFC2, ERO1B, ELAVL2, CDC42EP1, SCG3, CALN1, CACNG3, PCDHA8, CRHR1, PNPLA1, FEM1C, ITIH5, SERPINA6, CAPRIN2, NPY1R, SOWAHC, GLS2, SLC4A3, PRKCD, APC2, NFIC, OR1F1, CAB39L, MTSS1, C1orf216, PRICKLE2, PRR16, FAM131C, ST8SIA1, SORCS1, CCL19, RAB11FIP4, TBX21, CNDP1, NKAIN2, GPR155, HTRA1, OR7D2, TRAPPC2, PPM1K, OSBPL6, CNRIP1, GNAZ, CCBE1, SLCO1C1, HERC5, FBXL16, MT-ND5, SPTAN1, TMEM217, ZNF557, GRP, PITPNC1, CCDC158, MYO5A, ZBTB41, WSB2, SMARCA2, SELENOM, SLC2A13, SCAMP1, GPR37L1, SFMBT2, MEGF9, TMIE, PCDHA4, ULK2, MCF2L, ATXN1, GNAL, BST2, TANC2, HOMER1, NCEH1, PCDHB9, DNAJC18, EIF2S3B, TOP6BL, DOCK10, JMY, TBX3, NLRC5, KLHL29, C3orf80, NAAA, PBX1, GABRA4, FAM151B, DOK6, BEX5, XKR4, SAT1, RFLNA, AGPAT3, AKR1C2, SCARB2, MT-CO2, ST8SIA6, MAPK8, USP46, LGI4, IFIH1, MYOZ2, CAPN1, IL1B, ALDOC, MAPRE3, TMEM132B, CYTH4, TMEM54, HS3ST5, LMBR1L, BTBD10, ARAP2, SCG5, C17orf107, HEATR5B, GLRX2, TMEM108, NRSN1, FAM3C, ARHGDIG, VAMP2, ADRB1, ADCY7, NCALD, PANX2, MOG, AKR1C1, RBP4, EIF5A2, ZNF708, LGALSL, FNDC4, CHIT1, LDLRAD4, PRKX, FABP3, B4GALNT1, SLC8A2, PDE4D, SPPL2C, PHACTR3, MYO16, ZBTB34, RNF24, AFP, GLIPR1, SAMSN1, MAST4, IRAG2, SPSB1, MBLAC1, UNC13A, ATP8A2, SATB1, KIDINS220, OMG, PIWIL4, ADAM11, LRRC55, OLFM2, ITPRID1, ZNF860, TES, TNFSF12, KIF26B, FCGR1A, CD9, GPX3, ACSBG1, PDE1C, SCD5, SNX7, TRIM69, ENTPD1, CDK19, CD44, PCDHGA4, SLCO2B1, KCNQ4, CSRP2, SYT13, ZNF471, APOC1, MFSD6, RAB33A, MNMIP1, RAB33B, GDPD5, CDKL5, HAS3, FAS, KIAA0408, TLR4, EVA1C, RAB6A, PLD1, PSMB8, ALOXE3, FBXL3, KIAA1614, CCNG2, TIMP4, DIPK1A, IGSF22, NKX3-2, TACR2, SDCBP, SLC5A8, MMP16, TMEM120A, ADAM28, GPR151, GCG, DKK3, SCN3A, DHRS9, PCDHB7, RTN2, SPTBN1, BTN3A1, SERP2, CDHR1, CEP170, MAP6D1, MOXD1, SLC26A1, CD38, GTF2H5, NTM, APBB1IP, C2orf80, NBL1, CRMP1, COMTD1, TLCD3B, FAM81A, SMPDL3A, ZNF565, FRRS1L, BACH2, PKD1, PFN3, SHFL, MT-ND4L, PTAFR, PACS1, C1QA, APOL3, DAB1, TRPC5, PLCB4, SPOCK1, RPRML, TIPARP, ZCCHC18, ZNF14, TNFSF8, PHC3, MEGF11, NUDT4, FBXL2, IRF8, CDC37L1, LIF, NREP, APP, SP140, SP100, PRKCZ, AKR1C3, GLRA2, FOXF1, PPM1L, SORBS1, LIMCH1, EML1, HTR1A, SLC7A7, SLC10A5, SNAP91, PDGFA, ZHX3, ARHGAP15, MT-ATP8, NEIL1, SLC12A6, C8orf34, MROH1, AP3S1, VXN, ATP1B1, SLCO4C1, RPS29, SLC13A5, GNAQ, ZNF674, B3GALT1, ZNF883, TRIB3, PLEKHM3, RUSC2, BCL6, RORB, WNT16, HSD17B11, FCN2, TAP1, RPS12, PCLO, PCDHB6, SAMD9, CRYM, QTMAN, CTTNBP2NL, AVPR1A, LRRTM4, RXFP1, CAMK2B, OAT, CACNA1D, TMEM63C, ERICH3, SRGN, OBSCN, PCDHGB2, SPTSSB, NLN, TRPM2, STXBP1, HECTD4, LRRC7, RNF103, ARPC5, BID, TM6SF1, IFIT3, BRME1, SERF1B, A1BG, SNAP25, CCDC186, TAFA2, CCDC24, PEX5L, ETV5, GGN, ST8SIA2, STMN4, DLG2, COBL, PPP3CC, JPH3, MINDY3, SOX10, CASTOR1, NPB, CRTC1, MLLT11, SPRY4, PLXNA3, TMEM192, HCRTR1, DSCAML1, PLCH2, GLDN, PLXNA4, ZNF124, SHANK2, HAVCR2, BTBD8, ARSF, FLRT1, TUBB2A, DNAH10, INKA1, BLOC1S2, PLLP, SCRG1, SLC9A9, FMNL1, AGT, MCTP1, KIFAP3, ZNF300, LITAF, WNT10B, TRDN, ACE, TAOK3, SLC1A2, GNPTAB, KCNC3, PIK3CA, IPCEF1, TMEM62, TRIM3, SMIM43, RAP2A, RIPOR1, CNTN1, TMT1A, ACTN2, DOK5, SLC30A4, SYNGR1, ADCY8, PALM2AKAP2, IQSEC2, AOAH, PARVB, B3GNT4, ZBTB8A, TDRD7, B4GALT5, GPAM, PTGDS, ARHGAP18, ABHD16A, PPP1R16B, CAMK1D, GALNT9, SLC8A3, CUX2, MPC1, MATCAP1, ASPHD1, LARP6, DOC2B, SRARP, CEP126, NSG1, P2RY13, ZDHHC2, PPM1M, CSMD3, IL6R, ANKAR, PCDHGC5, DENND2C, ZNF221, PPP2R5B, MARK1, FAM149A, LINGO1, TTC9, COMMD2, ZNF222, TLR1, AP1S2, CDCP1, PHYHIPL, ATP13A4, MPEG1, CEP15, EXOC8, SNORC, PCDHA7, LCP1, ZBTB38, NECAB1, CDH1, NRP1, RALYL, JAZF1, LIN7C, AZIN1, FGF11, SHISA9, CMPK2, TRMT9B, SH3GL2, GADL1, PDE8B, FHDC1, CILK1, CIDEA, HTATIP2, NPM2, YPEL2, PLA2G7, TMEM175, GPRIN1, KLF7, ATP2C2, PINK1, AGO4, ZNF555, JAG2, PSD4, DDX25, KCTD21, RUBCNL, DNM3, MANEAL, MT-CYB, MPP3, FNBP1, TMEM151A, SRM, TRIM67, TTC9B, ITGAM, RUSC1, SLC16A7, KRT1, TMEM50B, WDFY4, TFCP2L1, GSDME, CARMIL2, RGS11, ZNF454, XAF1, KLHL4, FCER1G, SNX31, GRM7, MYCBP2, CCDC50, TAGAP, HIVEP3, HCK, DISP3, HYCC2, MT-ND4, RAP1GDS1, COX20, CHRM3, SEZ6L, PREX1, MTURN, CYTH1, SLC66A3, ZNF383, MR1, CBR3, FABP7, C3, STXBP5, VLDLR, DOP1B, KHDRBS3, PLK2, POU3F2, AIG1, KLHL35, EML2, RPRM, STX1A, LIMA1, CD180, CERCAM, PCDH11Y, STK32B, ZC2HC1A, GRM5, LMO4, CLMP, ITPR2, ZNF611, ARL17A, SRD5A1, PLD4, MYL12B, NAT16, DNAJC6, MT-CO3, RGS17, GPR34, MYO15A, SH3RF3, ADHFE1, SPATA9, SLC35C1, TMEM14A, ST3GAL6, NAGK, CCDC149, KRT34, WBP2, TP53INP2, TM4SF1, DDX60L, SCAMP5, CLEC7A, AFF3, ELAPOR1, SDC3, FAM234B, MT-ND3, SCHIP1, YPEL1, EGFR, CPLX1, FKBP1B, COTL1, FCGR2A, KLHL38, ZNF641, SNTG2, RPL21, ANKH, ZNF461, NDRG4, TMEM171, CAV2, GRIN2C, STMN1, FGF1, CLVS2, TLR7, AHDC1, IL10RA, TMEM158, NMNAT2, ASNS, CALCOCO1, RSAD2, PTPRN, DUSP2, REPS2, GARIN5A, DOK4, NEUROD2, HPSE, MMP24, PCDHGA5, NPAS2, TSLIG3C, TTYH2, CD83, GBP4, FCHO2, ZNF181, SCN3B, UNC5A, CX3CR1, PCDHA6, SYCE1, PDE4DIP, ELOVL4, REEP5, ZNF91, JADE2, PGBD5, QSER1, ZNF154, FN3K, F3, OPTN, TNFRSF21, WIPF3, SGK1, FAM117B, CLVS1, SORL1, DOCK4, LRRC2, SLC52A3, TIRAP, KCNF1, KCNMA1, CCDC136, ZBTB6, OPHN1, LSM11, TP53TG3D, KCNQ3, ANKRD30BL, DACT3, DCLK1, SAMD9L, RGS7, RPL37A, MAP2, CNTNAP3, GMFB, MMAA, MACROD2, CH25H, SLCO3A1, GNAI1, TGFB2, SV2B, VSNL1, TMEM240, ATP6V1G2, OTULINL, SYT6, AKAP5, ME3, ADAMTSL3, LIN37, CYRIA, ZNF506, PITPNM2, CNKSR2, ADGRE2, HIGD1B, NR4A2, CSF3R, RETREG1, PCED1B, ADCYAP1R1, RUFY2, AMER2, ZMYND15, NRXN1, MAPT, NUDT4B, LYN, SYN2, CCNI, PJA2, MPPED1, CEP170B, LGALS3, B3GALT2, PAK5, CDH3, CDKL1, CHL1, RNF182, GRB14, DOCK9, AP4S1, CSRNP2, MSMO1, TRIO, CAMK4, CSMD2, RAB4B, PIK3AP1, AGAP2, PARP12, SRRM4, ATP10B, C1QTNF4, LONRF2, OSBPL10, SH3BP5, LY6H, ARG1, SERPINI1, ANKRD46, PSD2, FAM217B, ROBO2, FADS3, PPP3CB, HSPB6, ACSL6, SH2D4A, ARL15, LMBRD1, KCNMB4, LMO7, S100B, ATP6V1C2, CERS6, RPS4X, DOCK8, RAB29, NXPH3, TAB3, PCDHA5, CHN2, VSIG4, SMKR1, GAS7, MC5R, PRELP, ZNF713, KLHL36, SLA, GLRX, KIAA0513, ZNF415, GPR85, PPFIBP2, HBEGF, SH3BGRL2, RPS11, ATP2B2, TMEM74, UNC5D, BASP1, EPHB6, SLC22A23, TOMM7, GAB2, DISP2, SLC35F2, ACVR1, CTSS, KLF11, MAPK8IP2, NWD2, ADORA1, FLRT2, TNS2, TIMP2, KCNV1, PLPPR1, DYNC1I1, MIGA1, PCDHGA3, SLC25A43, SLC6A12, SORBS2, KCTD12, ZFYVE27, ACSL1, FGF10, BEST1, VSTM2B, CCDC32, NBEAL1, SHC4, PLCXD2, ACADL, CBLN4, SLC8A1, SYNPR, CLMB, ANKRD53, CAMK2N1, ANKIB1, IL12RB2, CPEB4, CTTNBP2, STX12, CD86, PCDHA2, ATL1, BRSK1, ARL9, GRK3, ABCA3, CBFA2T2, LRCH1, FRMD4A, RUBCN, ICA1, CAPN5, CSGALNACT1, ADAP2, THBS2, ZHX1, ZNF224, DIP2C, SH3GL3, SBF2, HSF4, DSEL, SLC15A5, MAF, PTPRR, ADGRG2, HKDC1, KRABD2, PLPPR4, LRRC8D, HES7, PRMT2, KCNIP2, PCDHB12, SCN9A, GARNL3, KCTD13, CHST15, PAX4, WDR86, ST3GAL1, RGS6, FAM161B, GLRA3, TRNP1, SASH3, BCAP29, CBLN2, IFI16, MAN1C1, GABRB3, TMOD2, SEMA3E, SOWAHB, ANKRD12, CRACD, SWT1, HIVEP2, ANKDD1A, ZNF417, ESYT2, ANK2, HLA-B, PILRB, ARHGAP21, KCTD16, KCNJ6, LY86, SHISAL1, SLC31A2, DOP1A, CPVL, MLLT3, MBP, DNAAF9, KIF3C, DPY19L1, NRIP3, PTPRO, FRMPD4, CSF1R, BCAS4, FBXO41, GJB2, STX1B, RGS7BP, LRRC63, ADAMTS14, ZNF469, RASL10A, CLIP3, C1QC, ZNF570, GRB2, SOX15, NALF1, PARVG, SLC44A5, SH3KBP1, FBXO9, WDR47, OAS3, KIAA1549L, ARHGEF6, PRKCE, FAM110B, SYBU, PPFIA2, TMOD1, ZBTB8B, ZNF699, TACC2, FAM8A1, CCRL2, UBL3, CDH4, FPR1, VTA1, HERC3, DEPTOR, RFPL1, LYST, ATXN7L1, L3MBTL4, RASSF2, HNMT, CADM2, SEL1L3, SCNN1G, GRM2, LAT2, SLITRK2, ZNF540, EPS8, CHI3L1, CHAC1, CELF5, C15orf61, SHOC2, HCN2, C20orf203, IGSF8, TC2N, GFOD1, RAB6C, HID1, POU6F1, IGSF3, VSTM2L, PTGDR2, PTPRE, STAC2, SYP, SGTB, TRIM14, CLEC3B, PNPLA8, PLPP4, LHFPL4, MGST3, PIGZ, GPRIN3, ZNF573, ZNF83, MAP3K10, MACO1, ZNF169, KCTD7, NCDN, ZNF534, RIMS4, VSIR, TRIM9, MATK, CCDC28B, PLPPR2, AMER3, RTN4RL1, GNB4, ASAH1, RTN1, TUBB4A, N4BP2L1, NAV3, YPEL5, COL19A1, ERAP2, SLC2A9, RTN4RL2, PHF24, PYROXD1, CACNA1I, TSPAN7, SEZ6, CAMK1, NCKAP1L, KLHL2, SGIP1, GRID2IP, GPR132, RAB9B, SNRK, ZNF804A, SOBP, PTH2R, FBLL1, LRRC3B, ZNF385D, SLC1A1, SC5D, GFAP, BSN, NDP, LRRK2, APOH, SEMA7A, ZNF382, STUM, APBA1, DACT1, SPRYD7, POLB, PDIK1L, TLR3, GPR22, XKR7, MLIP, LAPTM5, MEF2C, MT-ND2, APOA2, AKTIP, RBFOX1, MYH4, CHGA, PCDHB4, PALMD, ARRB1, ZNF233, RASL11B, NDEL1, PAG1, GAREM1, SHANK1, REEP2, ZBTB37, KLF10, JHY, ZFAND2A, ADCY2, TNR, CYP3A7, VAMP4, NEURL1, CTSF, CD47, DLK2, SCGN, KRT31, GRM3, IL1RAP, ARHGDIB, HOPX, DGKA, CCR1, FOLR2, BBC3, CCKBR, ABCG2, RIMS1, AAK1, GPR75, SYNJ2, FGF5, CCDC126, FBXW7, PRKAR1B, SMIM8, PLPPR5, NBEA, CHRNB1, STX3, GAS6, RAI2, HRH2, ACSL4, UNC79, FBXO44, IGIP, ZNF81, F12, RPL32, ZDHHC22, RAB6B, UBE2QL1, ZNF575, TMEM35A, SNX22, NPAS1, MNDA, PSMB9, HS3ST1, EEF1B2, SMOC1, RAB30, ZNF304, KCNN3, NAV2, CORO2A, YPEL4, BEND6, WDR20, CHSY3, MN1, FAM241A, DCX, FYB1, GPR153, ZFP69B, LRRC66, FOXR1, NUDT14, CDK5, THAP2, PKIA, AKAP7, CCSER2, ID2, NANOS3, ZNF630, KLHL8, UPK2, LILRA4, IAH1, TICAM1, HCN1, WDR44, ZNF836, ZNF583, GPR158, AHNAK2, SPRN, TNIK, LRFN2, RAB39B, LILRA2, HYCC1, TBC1D30, GRAMD1B, EPHA5, TDRD9, SLC9B2, SEMA3C, VASH2, FAM131B, RAB3A, CELF2, BHLHE23, SLC15A2, GPR146, TCEAL6, EPB41L4A, EEF1A2, IDS, NKX2-2, RPS13, CAP2, SLC26A4, SMIM29, NDFIP1, EVI2A, SERPINE2, DPP4, CCDC175, SPINT1, PCDHGA7, CSRNP3, LHFPL5, CYTIP, SEMA6D, MCUR1, CPEB3, LIN7B, MYO9A, KIAA1549, PDP1, DTX3L, TMEM44, DENND4A, PDCD1LG2, DERL1, CD84, LACC1, KLHL14, RAPGEF3, ALDH1L2, SLN, SH3PXD2A, GOLGA7B, SMIM13, CD8A, ELMOD1, GNE, TTLL7, DPYSL3, BACE1, PPM1J, CAMKV, MB21D2, ACVR1C, MRAS, PCDH7, BCAS1, GDA, TMX4, ELMO1, ATP8B4, KHDC1L, RBFOX3, GABRB1, WASF1, PIK3R1, SLC45A1, TYROBP, PIK3CD, SIGLEC10, SPRYD3, SUCNR1, GRK4, NR0B1, TRAK2, SELENOT, TAFA1, OR2W3, ZNRF2, ABI3BP, ITGAL, PPP3R1, HPCAL1, ADAMTSL1, P2RY1, INSYN2A, KCNJ3, NGEF, TSC22D1, RYR3, ANKS1B, CNMD, DKK1, CTIF, PRLHR, CES4A, ME1, C1QL1, RRAGB, AP5B1, LNX1, PROKR1, FBXO27, BMPR2, COL20A1, KALRN, AJM1, PIK3IP1, CABYR, LGALS8, NMRK1, MESP1, CNIH3, SGCG, CDK5R1, ERICH5, SMARCD3, SLC7A11, PARP9, PCDHGB1, TFEC, CLIC5, CRYGS, CBX7, ZCCHC24, SCUBE1, ANKRD24, SLPI, CACNA1B, TMSB10, FGF12, S100A16, YPEL3, BMPER, ATP6V0A1, VIP, PCDH11X, FAM13A, ERBB3, CDC42, ABLIM1, KCNAB1, TAFA5, ABCC9, SNX16, NTN4, RPL39, SYNE1, PID1, PHLDA3, ITPR1, SERINC1, GCSAML, DEGS2, PAK3, CASP1, VMAC, RIMBP2, PXMP4, RAB12, SESN1, CNR1, SRGAP1, NYAP1, CELSR3, CD4, ARPP21, KIF5A, SELENOW, P2RX7, CCNI2, DSCAM, TSHZ3, PPP1R18, KBTBD12, AP3B2, ABCG4, DLGAP2, RPL29, HECTD3, HHIPL1, LRP8, GPD2, RPL26, STX6, CHAD, SEC11C, RBFOX2, ACSM5, RASGEF1C, RHCG, RIPPLY2, WDFY3, GNG7, GNG3, CDKL2, RAMP3, MUC3A, FABP5, TGFA, CPE, AQP4, HEBP2, PACSIN1, PPP2R2B, RHOB, KIFC3, SCIMP, ROBO1, LRATD2, POU3F1, LPAR5, RNF14, ACSL5, C2orf72, KCNK9, LMO3, ANKRD44, DOCK3, ANO3, DDIT3, GC, RAC3, SMIM18, BHLHE41, SIGLEC8, USP31, BCL2L10, MAL2, GMIP, CD53, YWHAG, TOP1MT, GPR68, DMRT2, CHRNA4, HTR7, RBM24, FRMD4B, ANKMY2, MT-ATP6, NIPSNAP3A, PLCB1, PSD, NDFIP2, ARL10, TSPAN2, IRAK2, PPP1R9A, TMEM150C, LDB2, NYAP2, RHBDL2, ENC1, CES5A, LDAF1, ADCY1, PCDHGA12, STARD5, TSPAN14, TTC28, OSBPL5, ANO4, MSRA, ZNF701, PCDHB2, S1PR3, HEPACAM, JPH4, SMIM10L2A, SLC6A11
Column: 42003_2025_8070_MOESM3_ESM.xlsx-1_13_46_XY_15-17wpc_v_CS22-23-Unnamed_1

Genes (199): DAW1, POSTN, PROS1, EFHC2, TREML1, ZNF600, CLCF1, KISS1, PRRG4, CFAP70, LGI1, PRSS55, FOLR1, PTGS1, GMNC, CXCL14, HSPB8, NLGN4Y, CIBAR2, IGFBP7, CRACR2B, KCNJ13, DNAI4, KDM5D, ART3, CLDN19, HOATZ, TNFSF10, KRT8, TMEM72, CIMAP1B, MSX2, SHFL, SULF1, USP6, SOSTDC1, WFIKKN2, VWA3B, TTR, CFAP157, CFAP144, LMX1A, RPS4Y1, KCP, DDTL, GALNT10, CFAP161, CAPSL, TRPV4, NWD1, KIF9, CDC42BPG, CA2, NEB, FANK1, COLEC11, MITF, THSD1, PRKCQ, LRRC46, CFAP276, KCNK1, ISM2, RHOH, DNAAF1, NFATC2, MORN5, ARMC3, TRPM8, CP, HSD17B2, CFAP73, DYNLT5, RSPO2, IZUMO1, GOLGA6L10, CIMIP2B, NEK11, DNAH9, TBL1Y, BARX2, TPPP3, DDIT4L, SLC16A12, SLC24A4, CYP27A1, FAM153A, C22orf15, AQP1, SPAG17, ODAD1, DDX3Y, COLEC10, RAB11FIP1, USP9Y, TAP2, ADAMTS17, RSPH1, TMEM45B, DRC3, ENPP2, DNAJB13, SLC17A8, CPXM2, FXYD1, VWA3A, UTY, TMSB4Y, CLIC6, GIMAP5, HMOX1, CCNO, ITGB5, FYB2, ANXA4, ABCA4, SPATA18, IL5RA, CDHR4, MARVELD2, ALDH3B1, CLCNKA, TFPI2, F5, CYP2W1, TPBG, ICAM3, CGA, DNAI2, CCDC39, FOS, EIF1AY, DNAH3, ZFY, DYNLRB2, GALNT5, CLDN4, MROH7, DLEC1, CFAP65, LRRC71, PPP1R42, PLBD1, SLC16A10, GRAMD2B, MAP3K19, MRLN, CFAP77, ROPN1L, AIFM3, TEKT1, RSPH4A, CIMIP6, CFAP74, ECRG4, SPEF1, SLC13A4, SCIN, GSTT2, SFRP5, CD40, CCDC170, CCDC33, FAM81B, CLDN1, SPAG6, SLC27A2, SERPINF1, SLC4A5, TMEM37, SGMS2, HTR2C, DRC1, CFAP43, HFE, TRPM3, CFAP52, CATIP, ATP10A, PCDH11Y, ADAMTS8, SRY, CERS3, PRR29, FRMPD2, CIMAP3, CFAP45, TPD52L1, CFAP126, SPAG8, HRCT1, CFAP221, SLC39A12, PRR18, BTC, MAK, TMEM117, DNAI3, RBM47
Column: 42003_2025_8070_MOESM4_ESM.xlsx-2_2_CS22-23_46_XY_v_46_XX-Supplementary_data_2_2_Top_250_differentially_expressed_genes_46_XY_versus_46_XX_at_CS22-23

Genes (370): POSTN, PEAR1, COL15A1, LXN, COL18A1, OMD, PDGFRL, ADAMTS15, PTH1R, CTSH, CYB5R2, MSX1, ID3, AHNAK, CRABP1, NR2F1, COL6A3, CABLES1, ENPP6, ABCG2, LMX1B, LMCD1, COL3A1, DAB2, OLFML2B, AQP5, SERPIND1, APOE, FMO1, NCF2, PLEK, TGM2, TMEM132C, KLF9, TNFRSF1B, SCARA5, COL5A1, CD14, HFE, SLC6A4, SLC47A1, MPZL2, PCDH11Y, BMP5, ANXA3, AFAP1L2, RNF207, LCNL1, TMEM176A, BST1, LSR, PPIC, CYSLTR1, HSD17B2, S100A11, CLDN15, S100A1, FAM156A, C7, ADCY4, CLP1, WFIKKN2, GIMAP2, USHBP1, LGALS1, SPX, IFIT2, CTSK, ASIP, SERPINF1, GAB3, CNN1, TRIM6, MRO, LILRB5, MRGPRF, CALHM5, UBL4B, CDC42EP5, ADGRA2, CLDN11, FOLR2, EYA1, TAGLN, ECM2, CCBE1, MVP, GIMAP1, UTY, CYP1B1, COL21A1, PAPLN, TMEM100, GJA1, MT-ND6, MARCO, OSR1, TICAM1, TMEM176B, DEF6, TGFBR3, CARD6, GIMAP5, ADAMTSL4, ARHGAP10, SOX7, FCER1G, MRC1, WNK4, OLFML3, SLC22A6, SRY, ZC3H12A, GIMAP6, IFITM3, CNN2, IGFBP4, CTHRC1, TMBIM1, ABCA8, LAMB1, PLAC9, COL8A2, CLEC14A, GJA4, ASPDH, BMP4, GLT8D2, PROCR, STAP2, ACTA2, GIMAP4, PRRX1, SHOX2, ANXA1, PKDCC, CSF1, OLAH, BMP6, RNASE1, SIX2, NQO1, HRC, ALX4, DCN, CPED1, GJB2, PLA2R1, TNN, ITIH2, GJB6, MS4A6A, COL14A1, GPNMB, ARRDC4, FAM110D, ASPN, MMP2, LYVE1, ASB9, AGR2, LOXL2, PTGDR, FRZB, IGF2, EHD2, IL1R1, IGFBP6, TCN2, LUM, COL8A1, ZFY, OLFML1, ANPEP, DKK2, SHFL, ALDH1A2, CFH, USP9Y, RASSF9, TBL1Y, NEFH, RFLNA, KDM5D, ZNF232, CLEC1A, IRF8, SIGLEC1, ABCA9, L1TD1, TIMD4, OGN, LDLR, IFITM1, CRABP2, CREB3L1, SLC7A11, FAM20A, TBX18, FOXD2, CCDC88B, NCF4, MPEG1, APOD, EMILIN2, B3GNT9, PLAAT4, BNC2, CDH1, EMP3, HLA-DRB1, FGL2, TBX15, STRA6, ZCCHC24, TNNT3, VSIG4, SMOC2, SMAGP, COL13A1, GIMAP7, SYNPO2, EDN3, PTGER4, KANK2, PLD1, NID1, XAF1, BPI, A2M, TWIST1, ADAM33, PLEKHG4, PCK2, TTR, SHC1, RHOD, RERGL, FAM124B, EMCN, CD163, ITGBL1, RAMP2, KERA, CD99, APOBEC3F, SLC6A12, LAMA2, FMOD, KIF25, PVALB, CCDC80, SLC6A13, MYL3, SIX1, CDC20B, NUP210L, F13A1, ARSI, CAVIN1, CD36, C16orf89, MYOF, MET, MGP, GIMAP8, EGFL6, SPARCL1, DSP, MYL9, RAB3IL1, DMKN, DERL3, PERP, SLC2A9, P2RY14, LTBR, KLF5, ASPA, NID2, C1QA, ITGA8, NUPR1, CLIC6, EMILIN1, CFI, SNAI2, PGM5, PRDM6, SNED1, TRIM38, SLC38A11, PIEZO1, SULT1E1, ALX3, MFAP5, NR2F2, FAT2, SLC22A8, VAMP5, GSTT2, QPRT, ITM2A, COL4A1, FBN1, CXCL6, PLEKHA4, IL32, COL5A2, COL6A2, ERAP2, STAB1, TMSB4Y, ISLR, HMOX1, KASH5, GJA5, DHX58, PCOLCE, SRPX2, TGFBI, LMO2, APOL4, FBXO15, ALDH1A3, WNT16, RANBP3L, LPAR1, CXCL12, SLC7A2, RPS4Y1, PTGDS, NMNAT1, COPZ2, FOXC2, COL1A1, FBLN2, DDX3Y, SPON2, CDH11, TFAP2B, NPIPB15, CHP2, CCN4, ITGB4, PPP1R14A, HIBADH, S100A9, ITGA11, NMI, EGFLAM, CD4, KANK4, LRRN4CL, GASK1B, COL1A2, PRRX2, NLGN4Y, HSPA2, NGFR, ACTG2, RCN3, OAS1, ERG, STAT6, EIF1AY, TXNIP, TINAGL1, FOXC1, SLC6A20
Column: 42003_2025_8070_MOESM4_ESM.xlsx-2_4_9wpc_46_XY_v_46_XX-Supplementary_data_2_4_Differentially_expressed_genes_46_XY_versus_46_XX_at_9wpc

Genes (192): PCDH19, LRRN3, SOX4, UTY, HOMER2, PCDH10, PLS3, KCNIP4, PCDH11X, BTBD10, AGL, TMEM200A, ZC2HC1A, PRSS23, TMEM178A, KCNMB2, GNG2, SNX7, NEFM, ITPR1, RNF180, KLHL2, AKAP7, TG, SEMA3C, SATB2, CD8A, TOX, WASF1, SCN9A, OBI1, PDZRN4, ZIC4, LHX6, OPRK1, TUNAR, EBF1, ZMAT4, TCF7L2, MACROD2, FRMPD4, ERBB4, POU3F2, CXXC4, ENC1, INA, TAFA1, PDZRN3, TAFA2, DEPTOR, HSPA12A, EFNA5, SLITRK1, TMSB4Y, UNC5C, FAM117B, SOBP, LMO4, SLC1A1, B3GALT2, NCALD, BEX5, BEST3, CD5L, EFEMP1, CLDN1, B3GALT1, CHL1, GRIA4, DCLK1, ARL4C, RPRM, RPS4Y1, ATP1B1, CXADR, FZD5, YPEL2, CPNE8, WLS, LRRTM1, PROX1, RCAN2, IQCJ-SCHIP1, TCEAL2, ZNF385D, MEF2C, IRX2, SRY, NPY1R, MLLT3, SHD, PLCL1, CHRM5, SAMD5, NLN, TBL1Y, RORB, CHRM3, HES5, NLGN4Y, ZFY, GRM7, FOXP2, KCNK2, CDH8, DLX2, TOX3, JUN, SHOX2, CADM2, RND3, NKAIN2, KCTD4, DSEL, USP9Y, TC2N, AMIGO2, RIMS1, DNER, TM6SF1, NEFL, PCDHB4, PLPPR5, GRIN2A, RSPO1, SEMA6D, VSTM2A, TMOD1, MB21D2, ELMO1, WSB2, GBX2, HLA-DMB, HLA-DMA, BBOF1, GALP, ZSWIM6, SLC18A2, GLRA2, SATB1, KLHL13, TRIM71, TGFB2, SP9, ARMCX1, CSMD3, ZCCHC12, TAC1, LRFN2, FAM169A, C3orf80, GPM6A, KITLG, PCDH11Y, OSTF1, FNIP2, AKAP5, FGF10, SCD5, NETO2, PKIA, NPY5R, SLC8A1, DPYD, CNTN6, CCNI, RUNDC3B, SOD2, PDE4D, FHL2, CMPK2, KCNV1, STAG3, DDX3Y, ADGRL3, NRXN1, KRT19, DUSP1, RNF152, TENM1, EIF1AY, PID1, TMEFF2, DNAJC6, NCK2, YWHAG, KDM5D, ST8SIA4, GPR85, ELAVL2, ARPP21, LYPD6B
Column: 42003_2025_8070_MOESM4_ESM.xlsx-2_6_11-12wpc_46_XY_v_46_XX-Supplementary_data_2_6_Top_250_differentially_expressed_genes_46_XY_versus_46_XX_at_11-12wpc

Genes (126): MOV10, NPTX1, FGF18, LRTM2, FYCO1, PRRT1, SH2D4A, APBB1IP, NPAP1, SEMA4D, P2RY13, KIAA1217, ABCC3, ADRB1, ZDHHC11B, STARD13, IFT122, PTH1R, SPACDR, HIF3A, LILRB1, SLC22A6, HHLA1, ARID3C, SLFN13, CDH23, KCNA2, GABRE, INSM2, COL6A3, IQGAP3, COL1A1, MERTK, ATP2B4, FBXW12, SIRAL2, STK10, TRIM66, SYTL4, COL16A1, NFATC4, RGPD2, FLACC1, BCL2L12, RAB34, PROKR2, AGTR1, TMPRSS13, CNTNAP1, TEAD4, BTBD19, GPSM3, TCF7L1, SERF1B, IL10RA, SPINK5, WSCD2, TMPRSS5, ITPRIPL2, CCDC74A, CHST15, GPR50, ISLR, NFKB2, EMP3, PCTP, RNF213, PTAFR, WAS, PDE2A, ALPK1, GLI2, NAIP, FGD2, ECHDC2, STRA6, THSD1, TICRR, ZC3H12A, EFHD1, SMARCD2, PTGDS, GALNT13, GTF2H2, SLC47A1, B3GALT5, TULP2, SIX4, PLXND1, CDK18, FKBP10, CREB3L1, RARG, CFLAR, ITGA2B, PPP1R3F, CNGA3, PHGDH, AGER, CNTNAP3B, TSHR, WDFY2, KEL, SLC17A7, FAP, ABCB4, LDLRAP1, INTS6L, EMX2, OGN, TSPAN18, SSC5D, SV2C, LTBP4, OVCH1, ITIH2, CABP1, IGF2, SAXO6, LRIG3, CARMIL3, DBNDD2, TXNIP, IGF2BP1, CCDC18, IHO1
Column: 42003_2025_8070_MOESM4_ESM.xlsx-2_7_11-12wpc_46_XX_v_46_XY-Supplementary_data_2_7_Top_250_differentially_expressed_genes_46_XX_versus_46_XY_at_11-12wpc

Genes (742): KCNC4, LIME1, ATXN7L2, AGRN, NAGPA, SMAD6, YJEFN3, NBPF15, LPAR2, GSAP, ANKZF1, ZNF135, GALT, ADCY3, PHKG1, TBC1D28, CENPT, SFXN3, SLX4, OC90, MRGPRF, PIGZ, MAP3K12, ALX3, SULT1A2, GARIN2, U2AF1L4, TCTN2, TRIT1, DHRS11, ATOSB, DGKA, INHA, COG1, GUCA1B, TLR9, CACNA1C, VSIG10L, LAT, AGAP6, FBLIM1, SDR42E2, SPTBN4, MST1R, ALS2CL, MYO1C, SRRM3, AGER, MINK1, TAS2R19, PROM2, TMEM145, EEIG1, C7, ANKRD13B, ZNF783, PCDHB6, STX3, FLCN, ERV3-1, FAM20A, ANO8, VILL, SNORC, CNTNAP1, PCDH11Y, PABPN1, PLEKHA6, ANKRD24, PRSS53, TUBG2, B4GALNT3, CGREF1, SLC6A4, RNF44, PKHD1L1, CACNA1A, HGSNAT, ANKLE1, PNCK, KRTCAP2, TBKBP1, HIC2, PNMA3, CCNL2, HSF4, MUSTN1, FKBP11, SLC2A11, SYBU, WDR97, TMEM74B, COLQ, TMEM44, F2, LENG8, DND1, TBC1D3F, FPGT-TNNI3K, AQP8, ELFN1, HDAC7, PPFIBP2, RNF207, SPON1, ACRBP, IGF2, ALAS2, SHOX2, TECTA, CCDC92, CRIP3, EIF1AY, MOV10L1, ATP8B2, B3GNT4, EGR3, SCARA5, XRRA1, CCDC57, KLK14, FXYD7, ADAM19, MAST3, GGT7, PLEKHG4B, MAN2A2, THBS3, PLEKHG2, CD163, PDE9A, CDK3, HTATIP2, LRCH4, CTC1, PMS2, ADAMTS1, SYCE1, ARHGEF10, SIGLEC7, CPT1C, ISLR, MOK, BAIAP2L2, P3H1, TGM1, VAMP1, QTRT1, CSMD2, WWC3, TRAF5, TPPP, MAN2C1, F8A1, MAPK15, FGF17, PRODH, CASKIN1, PCDHB11, SNX22, ARHGAP15, NBPF1, ZNF343, TCAP, AOPEP, PAQR7, TSEN54, KRT1, PKDCC, EBF3, FBXW12, RAB40A, HSD17B13, ZNF385C, MLXIP, TOP6BL, ITPR3, ENTREP3, EXD3, OCM, CATSPER2, PPIP5K1, BRICD5, PTGES3L, TVP23C, CRYGN, KCNC3, ZNF69, IGDCC3, PGAP3, KDM5D, TAGLN, TMC2, HOOK2, LTBP2, SERPIND1, DDX39B, SOX13, DENND3, AOC3, NDUFV2, ANKRD13D, HCN3, STAT2, ADGRG5, SERF1A, ZNF417, ZBTB7A, XAF1, COL1A1, ARMC12, TPCN1, GARIN1B, LGI4, SEMA4A, NRBP2, SYT5, MSX1, LMTK1, BACC1, CDK9, NPAS1, CFAP251, ULBP1, TAS2R50, SNAPC4, POMT1, POMZP3, CNDP1, GTPBP3, DAB2, L3MBTL1, TRIM46, TNK2, ZNF266, ACTA1, PCSK2, ANKRD52, CUZD1, SLC4A1, AURKC, ATAD3B, KCNN4, DDX51, PDGFA, ZFY, ANO3, LIMS2, ADAMTS10, ARHGAP39, CERCAM, AHRR, MAST2, TINAGL1, F13A1, NFATC2IP, MYO18A, RAPGEFL1, KCNK4, GRIP2, GNB3, MRPL53, MYO9B, LRGUK, SH3BP2, FBXO10, TP73, ADCY4, ZFR2, NOL3, CDKL1, ABCC1, COLGALT1, VWA5B2, KSR2, C1S, CELF4, SPIRE2, BEGAIN, SCUBE3, SIRT7, AP1G2, SLC1A6, SPAG4, EBF4, DMPK, EBF2, ADARB1, IFI27, PLA2G4B, FAM229A, NOXA1, CILP, RBM33, LILRB5, SERPINF2, AP3B2, TMC7, ANKS3, GOLGA6L9, CCDC136, PDZD7, SLC25A29, IPO4, LAMA5, C1orf162, CASP2, ACSL6, CEMIP, SLC26A1, TMEM175, CRTC2, WBP1, LYSMD4, RAPGEF3, HTR7, OCLN, TSPOAP1, TP53AIP1, SFSWAP, RIMS3, PLXNA3, SLC9A5, CDRT4, ACKR1, CRABP2, SCN9A, CKMT1A, POLN, SFI1, SHANK2, SMTN, LCNL1, DNM1, PDE4C, DUSP18, RPS4Y1, RAD52, KCNIP2, ALDH1A2, CCDC62, UBAP1L, FUT3, SNRPN, TMCC3, SNX32, HES7, GDPD3, CUL9, COQ4, RHCG, GYPA, PTGDS, MYO15A, MRPL38, ITGA3, GPRASP1, WNT9A, TRPM4, COL11A2, NPIPB5, SCN3B, HDAC10, PLD6, TMSB4Y, CFAP100, PCNT, RHAG, PDIA2, LAS1L, SLC43A1, GTSF1, GIGYF1, CERS5, COL1A2, GARIN1A, TRIM74, DCLK2, ABCA8, DLGAP2, PCSK7, IL12RB2, EGFL8, ANKRD36C, C20orf203, CEP43, NBEAL2, ARMC2, MC1R, ZBTB8B, CKMT1B, RBFA, PAMR1, TESK1, WDR86, KSR1, CCDC40, AMY2B, RHBDF1, OVGP1, EME2, RPS6KL1, NPIPA1, GAL3ST4, SLC25A37, TYK2, SEMA4G, TAS2R4, TSPO2, PLK5, R3HDM1, JAKMIP3, FMNL1, SIGLEC14, TMC4, LEAP2, SLC9C2, OSR1, KCNQ4, MAPKBP1, TBC1D10C, CEL, C20orf204, CCDC78, EPHA10, USP9Y, CHMP4A, CROCC, TBL1Y, GATA1, MYO19, C2CD2, ZNF337, NPIPB11, STK36, SYCP2L, PAX8, RGS11, PITPNM3, ARMH1, ECM1, ZNF276, CC2D1A, TMEM150A, HSD11B1L, CTSA, IL11RA, PAK6, DENND6B, NPAP1, RANBP10, TMEM25, SLC27A1, CACNA1I, PITPNM2, NLGN4Y, DPYD, CHKB, CAND2, SGSM1, BIN1, LY6G5B, RCE1, SEMA6C, IL11, C20orf96, THNSL2, ARID3A, MAMDC4, FGFR4, GPR52, UVSSA, ERICH1, MAST1, SULT4A1, TBC1D2, TBX19, TAS2R3, P4HA2, SHC2, ZNF789, INPP5E, HSBP1L1, MAP4K1, NPIPA7, LYVE1, GLS2, SAXO4, CAPRIN2, EGLN2, MMEL1, COL6A3, QTGAL, RDH16, DRC4, CFP, CYP1B1, PLEKHH1, KCNT1, FOS, TARBP1, TEKT2, SPPL2B, TMEM191C, TESPA1, GNMT, IGSF9, GTF2H4, LY6G6C, STAB1, TP53TG3D, CPT1B, SLC27A3, LPA, DNAAF11, SLX1B, MVP, FBF1, PPM1J, FAM47E, HIF3A, CGN, FAM193B, ECE2, TPCN2, AMBN, DGKQ, COL6A6, CATSPERG, ADAM8, AHI1, LGALS9, PCDHB8, PLCB2, TRIM10, ADCY6, MZF1, RTBDN, DNAH2, GRIN2D, IQSEC3, ITGA10, SDK2, PLEKHG5, GOLGA6L4, FAM78B, LTBP3, ARHGAP44, MICAL1, PRDM15, TNFRSF25, SYNE4, C16orf89, STAC3, OGN, PBX4, FNDC5, TRANK1, NT5DC3, DDX3Y, SLC6A6, LOXL2, AARSD1, EIF4A1, ABCB6, ARHGAP8, P3H3, PLGLB1, POLR2J3, ABCC5, SLC26A6, COL7A1, MXRA5, ESPN, BATF3, TSPYL2, TBC1D26, ACY1, ITIH2, TAL1, PHLDB1, CENATAC, ALX4, CBX7, TTC21A, PPP1R13B, FOSB, SULT1C2, TUBA8, PTCH2, LCN12, NIBAN3, CEP164, SHANK3, HPX, SLC6A13, BMP5, HYPK, TFR2, GAD1, XKR9, POU2F2, DDX11, PNPLA2, CYB5R2, KEL, POLR3G, SLC13A3, TNS2, CYP46A1, SPTA1, NPIPB3, EPPK1, STARD5, JAG2, LPCAT4, NOS1AP, NR6A1, MMP17, NHS, ACADVL, ABCC10, TMC8, NEIL1, SLC60A2, CYP2C8, MICALL2, CRYBG2, RYR1, SELL, UTY, VWCE, PIWIL2, IDUA, TRIM3, CYP2D7, CEACAM19, OLFML2B, EZHIP, TMEM39B, MAN1B1, ASIC3, MROH6, RPS6KA4, ING5, JAK3, SLC67A1, LRRC37A3, SLC19A3, GSDMB, AGPAT4, MATCAP1, SEC31B, YBX2, SDR9C7, MCF2L2, STK31, PXDN, IRF9, PHOSPHO1, S1PR2, HAPLN2, DNAH1, MAB21L1, FREM1, HLA-DRB5, DPH1, MAN2B2, INPP5J, MCF2L, LRRFIP2, SPEG, ARHGDIG, KLF4, SHISA7, NPEPL1, CES4A, BBS1, TTLL3, KNDC1, VIPR2, KIFC2, KLHDC4, FADS3, KCND1, AGR2, NSUN2, BICDL1, TTC34, TRIM73, ADAP1, ABCC8, RNASET2, ITIH4, PTPN18, BCL2L15, ZNF233, SLC29A2, CHD5, P2RX5, NFKBID, CNKSR1, DRICH1, ASPA, DHRS1, MYO15B, LTB4R, SNRNP70, ALDH1A3, AKAP8L, FBN3, RABGEF1, PCBP4, CAMK2A, CCDC180, CCNP, TNFAIP2, ANKRD36B, NR4A1, SLC12A9, ZNF692, AGAP4, PLIN4, ENDOU, PLCH2, CPNE7, CELF5, PSMG4, SEMA3B, SRCIN1, ZNF618, MUC20, NYNRIN, ACCS, TF, HYAL1, TNRC6C, GP6, ARRDC1, VTN, TBC1D24, DOK3
Column: 42003_2025_8070_MOESM4_ESM.xlsx-2_8_15-17wpc_46_XY_v_46_XX-Supplementary_data_2_8_Differentially_expressed_genes_46_XY_versus_46_XX_at_15-17wpc

Paper: PMC12032161 (part 3 of 5)
